Gene lists read by software from the paper's tables and supplementary files (Rummagene). Names were converted to human gene symbols, whatever the organism studied; row order is not kept.

Genes (11): SERPINE1 POLE GAPDH CLSPN MYBL2 CDK1 KRT16 E2F8 WNT7A ITGB6 ITGA6
Column: tvst-11-6-28_s001.docx-0-Primers
Caption: CA, USA. OligoArchitect online (http://www.oligoarchitect.com/LoginServlet) was used to design the primers of target genes (**Supplementary Table S1**)  Supplement 1

Paper: PMC9251814
